Paper: PMC11101731
Gene lists read by software from the paper's tables and supplementary files (Rummagene). Names were converted to human gene symbols, whatever the organism studied; row order is not kept.

Column: mmc2.xlsx-Figure_S6C-RT-qPCR
Genes (15): BMP4 TGFB3 EDN1 VEGFA TGFB2 PTN VEGFD PDGFA PDGFB NTN1 FGF10 VEGFB ANGPT2 JAG2 IL17F
